Paper: PMC8193723
Gene lists read by software from the paper's tables and supplementary files (Rummagene). Names were converted to human gene symbols, whatever the organism studied; row order is not kept.

Column: fonc-11-682932.nxml--Gene_symbol; fonc-11-682932.nxml--Ensemble_ID
Caption: . Next, five risk genes (CDK4, HMGB2, WEE1, SMC3, and GADD45G) were identified ( **Table 2**)  The information of 5 DNA repair genes constructing the prognostic risk modelENSG00000135446ENSG00000164104ENSG00000166483ENSG00000108055ENSG00000130222
Genes (5): GADD45G, WEE1, SMC3, HMGB2, CDK4
